Paper: PMC7189534
Source: Rummagene, which extracts columns of genes from supplementary tables. Genes are given as human symbols even where the study used another organism, and not in the table's order.

Column: 13053_2020_Article_141.nxml--Gene; 13053_2020_141_MOESM1_ESM.xlsx-Table_S1-Table_S1_Known_associations_between_genes_in_the_35-gene_hereditary_cancer_panel_and_caner_type; 13053_2020_141_MOESM1_ESM.xlsx-Table_S2-Table_S2_Prenetics_hereditary_cancer_panel_reportable_range; 13053_2020_141_MOESM1_ESM.xlsx-Table_S4-Table_S4_Exonic_coverage_of_35_hereditary_cancer_genes_based_on_a_benchmark_miseq_run_with_43_samples
Caption: supporting of our panel’s calls as true positives or true negatives. Out of the 48**2**  Overview of results for 4820 variants, of which 62 variants had been classified as pathogenic or likely pathogenic in APC, ATM, BRCA1, BRCA2, CDKN2A, MEN1 and PTENAPCATMBAP1BARD1BMPR1ABRCA1BRCA2BRIP1CDH1CDK4CDKN2ACHEK2EPCAMGREM1MEN1MITFMLH1MRE11MSH2MSH6MUTYHNBNPALB2PMS1PMS2POLD1POLEPTENRAD50RAD51CRAD51DSMAD4STK11TP53XRCC2TOTAL
Genes (35): POLE MSH6 RAD51D BAP1 TP53 MEN1 EPCAM BMPR1A CDKN2A CDH1 MITF PTEN CDK4 PMS1 BRCA1 GREM1 PMS2 ATM STK11 POLD1 RAD51C CHEK2 RAD50 MUTYH MSH2 PALB2 SMAD4 BRIP1 APC MLH1 MRE11 XRCC2 BRCA2 BARD1 NBN
